Paper: PMC4649612
Gene lists read by software from the paper's tables and supplementary files (Rummagene). Names were converted to human gene symbols, whatever the organism studied; row order is not kept.

Column: srep16672.nxml--Gene
Caption: in 2 studies, involving a total of 240 GO patients and 626 GD controls (**Table 2**)  Meta-analysis of interleukin-related gene polymorphisms in Graves’ ophthalmopathyCaseIL1AIL1BIL1RAIL4IL6IL12BIL13IL23R
Genes (7): IL1A, IL4, IL6, IL1B, IL23R, IL13, IL12B
